Paper: PMC3275815
Source: Rummagene, which extracts columns of genes from supplementary tables. Genes are given as human symbols even where the study used another organism, and not in the table's order.

Column: v1.xml-Table_5-Gene
Genes (7): SLC2A2, LIPC, CETP, APOA2, PPARG, PLIN1, APOE
